Paper: PMC6480881
Source: Rummagene, which extracts columns of genes from supplementary tables. Genes are given as human symbols even where the study used another organism, and not in the table's order.

Column: 13073_2019_635_MOESM4_ESM.xlsx-Sheet1-Suppl_Table_3_Genes_in_the_open_chromatin_regions_where_JUN_and_TCF21_are_co-localized_assigned_genes_using_GREAT
Caption: 6f, g, Additional file 1: Figure S5E, Additional file 3: Table S2, Additional file **4**  Table S3. Genes in or nearby the open chromatin regions where JUN and TCF21 are co-localized, genes assigned by GREAT. (XLSX 22 kb)
Genes (923): AACS, ABCA12, ABCA3, ABCA6, ABCC12, ABCD3, ABHD5, ABI3BP, ABTB3, ACR, ACSL1, ACSL4, ACSL5, ACTA2, ACTBL2, ACTG2, ADAM12, ADAM28, ADAM32, ADAMTSL1, ADAR, ADGRF4, ADIPOQ, ADIPOR1, ADM, ADORA2A, AGAP1, AGPAT4, AGPAT5, AGXT2, AHCYL1, AHR, AIMP1, AKAP10, AKAP7, AKR1C4, ALKBH3, ALPK1, ALPK2, ALPL, AMOT, ANGPT2, ANKAR, ANKDD1B, ANKIB1, ANXA10, ANXA13, AOAH, AOPEP, APBB1IP, APOBEC3A, APOBEC4, AQR, ARAF, ARB2A, ARHGAP10, ARHGAP44, ARHGEF3, ARHGEF6, ARL14, ARL17A, ARL4A, ARL5A, AS3MT, ASIC5, ASMTL, ATF6B, ATP10A, ATP11A, ATP2B1, ATP2C1, ATP6V1C1, ATP7B, ATP8B1, ATPAF2, AZGP1, B4GALNT3, BATF, BBS12, BBS7, BCAR3, BCL11A, BCL2A1, BCL6, BCORL1, BIN2, BLVRA, BMP2, BRINP2, BRIP1, BROX, BTBD10, BTBD8, C2CD4B, C5orf63, CACNA1D, CALHM5, CAMK2D, CAMLG, CAP1, CARD16, CASQ2, CAT, CBLB, CCDC77, CCL2, CCL20, CCN2, CCND3, CCNG2, CCT7, CD14, CD163, CD200, CD28, CD58, CD99, CDC42SE2, CDC50B, CDH2, CDH6, CELF2, CEMIP2, CENPS-CORT, CEP85L, CEP97, CERS6, CFL2, CGGBP1, CGRRF1, CHCHD3, CHI3L1, CHRNA9, CIDEC, CKAP5, CLCA1, CLCN3, CLDN1, CLDN10, CLDN12, CLDN8, CLEC11A, CLXN, CNGB3, CNTN3, CNTNAP4, CNTRL, COL14A1, COL19A1, COL1A2, COL24A1, COL3A1, COL4A4, COL8A1, COPS2, COQ2, COQ8A, COX10, COX17, CP, CPD, CPNE5, CPO, CPT2, CRH, CRIPT, CROT, CRTAP, CRYBB3, CSF2RB, CSGALNACT1, CSGALNACT2, CSTF2T, CTBS, CTDSPL2, CTH, CTTNBP2NL, CWH43, CXCL1, CXCL6, CXCL8, CXXC1, CYB5A, CYP2E1, CYP3A4, CYP4V2, CYTIP, DAAM1, DACH2, DACT2, DAG1, DCAF10, DCDC1, DCN, DCP2, DCUN1D4, DDX11, DDX18, DEFB103A, DESI2, DET1, DGAT2L6, DGUOK, DHFR2, DHRS4, DHRS9, DHX38, DHX57, DHX8, DHX9, DIAPH1, DMAC2, DMAC2L, DMTF1, DNAH6, DNAJC10, DNAJC21, DOCK5, DONSON, DPYD, DPYS, DPYSL2, DRD2, DRD3, DSG3, DSN1, DSPP, DUSP6, DUXA, DYNC1I2, DYNLT3, DYRK2, E2F7, EBF3, ECD, ECT2L, EDC3, EDRF1, EEA1, EFCAB6, EFEMP1, EGR2, EHF, EIF3M, ELF3, ELOVL2, ELOVL5, EMC7, ENAH, ENOX1, ENPEP, EPB41L3, EPCIP, EPHX2, EPM2A, EPS8, ERCC5, ERG, ERH, ERI1, ETV1, EVI2A, EXOC1, EXT1, EYA3, FAM124B, FAM234B, FBN1, FBXO25, FBXW7, FCRLA, FEM1B, FER1L6, FGFBP1, FHIP1B, FKTN, FSIP2, FYB1, FZD2, GAB3, GABRA2, GARNL3, GAS1, GASK1A, GAST, GATB, GBE1, GEM, GGCT, GGH, GHRH, GIMAP8, GJA1, GJA10, GJD4, GK, GLDN, GLYATL1, GNAS, GNPNAT1, GOLGB1, GOLPH3L, GORAB, GPN1, GPR135, GPR158, GPR171, GPR183, GPR21, GPR37, GPR39, GPR45, GRHL3, GSAP, GSR, GSS, GSTO1, GTF3C3, GXYLT1, GZMB, H2AC12, H3C6, HAS2, HCRTR1, HDAC8, HDX, HECTD1, HEPHL1, HGD, HGSNAT, HHIP, HHLA1, HIPK2, HIVEP2, HIVEP3, HLX, HMGCS1, HMGN3, HNF1B, HNRNPA1L2, HOMEZ, HORMAD2, HOXA4, HSD17B12, HSPA1B, HSPB8, HSPBAP1, HTR4, HYLS1, IER3, IFNGR1, IFNGR2, IFT122, IFT81, IFT88, IGFBP7, IGFL3, IGFL4, IGSF10, IHH, IL15, IL17F, IL18, IL18BP, IL1R2, IL31RA, IL33, IL33R, IL37, IL6, IL9, ILDR2, INTS4, INTU, IP6K2, IRAK3, IRF2BP2, IRF4, IRF8, ITGAV, ITGB1, ITGB3, ITGB6, ITPKB, ITPRID2, ITSN1, IYD, KANK1, KANSL2, KAT6B, KAT7, KATNA1, KCNA1, KCNJ15, KCNN2, KCNS1, KCTD13, KCTD18, KCTD4, KIF13B, KIRREL3, KLF10, KLF17, KLHL24, KPNA3, KRABD4, KRT39, KY, L3MBTL3, LAMB4, LAS1L, LAYN, LCMT2, LDHAL6B, LGR4, LHFPL1, LHX2, LIG3, LIPH, LMBRD1, LMO2, LMO3, LMTK2, LNX1, LPAR1, LPCAT3, LRGUK, LRIG1, LRRC4C, LRRFIP1, LRRK1, LRTM1, LVRN, LXN, LYN, LYPLAL1, LYSMD3, LYZL1, M6PR, MAB21L1, MACC1, MACROH2A2, MAD2L1, MAGEA1, MAGEA4, MAGEB5, MAGOH, MANSC1, MAOA, MASP1, MBD3L1, MBOAT1, MCCC2, MDC1, ME2, MED13, MED27, MEDAG, MEIS2, MEPE, METTL13, METTL18, MEX3B, MFSD1, MGP, MICU2, MKLN1, MMD, MME, MMP13, MMP20, MMP28, MMP3, MMS22L, MOBP, MOCS2, MOSPD2, MPDZ, MPHOSPH6, MRPL11, MRPL51, MRPL9, MSANTD3, MSANTD4, MSI1, MT4, MTAP, MTARC1, MTHFD2L, MTHFS, MTMR2, MTNR1B, MTPN, MTRF1, MUSK, MXD1, MYC, MYH10, MYH11, MYL12B, MYO5C, MYOCD, NAPEPLD, NAT2, NAT8, NAV3, NBPF11, NBPF15, NCALD, NCAPG2, NCR3LG1, NCS1, NDUFAF4, NDUFV2, NEK3, NEK4, NF1, NFIB, NGEF, NGF, NKD2, NLK, NMRK1, NNMT, NOVA1, NOX5, NREP, NSF, NSG2, NSRP1, NTN4, NUMB, NUP54, OCLN, OCRL, OGFRL1, ONECUT2, OR10H1, OR10S1, OR2AE1, OR2F2, OR2K2, OR4B1, OR5B17, OR6J1, OR8B12, OSBPL10, OSBPL3, OSBPL9, OSMR, OXR1, OXTR, P4HA3, PAG1, PAMR1, PAPSS1, PAQR9, PBRM1, PBX1, PCGF5, PCSK9, PDE1C, PDGFC, PDGFRL, PDLIM3, PDYN, PEG10, PF4V1, PFDN4, PGM1, PGM3, PHF3, PICALM, PIGA, PIGP, PIK3CB, PIK3R3, PIK3R5, PIP, PJA2, PKDCC, PLA2G2A, PLAAT2, PLCB1, PLCD4, PLCH1, PLCXD2, PLEK2, PLEKHA5, PLEKHO1, PLPPR5, PLRG1, PLSCR4, PLXNA4, PMP22, PNOC, POGLUT3, POGZ, POLE4, POLR2K, POLR2M, POMGNT2, POP4, POT1, POU1F1, PPCS, PPIAL4D, PPIP5K2, PPM1B, PPP1R12B, PPP1R3G, PPP2R5A, PPP4R1, PREP, PRL, PRNP, PRP4K, PRPS1L1, PRR11, PRRC1, PRSS3, PSD3, PSMD1, PSMD3, PTGER2, PTGER4, PTGFR, PTGR1, PTGS2, PTHLH, PTPRC, PTPRG, PTPRT, PUM3, PURB, PWWP2A, PYGL, QTGAL, RAB11A, RAB18, RAB23, RAB27A, RAB27B, RAD51AP1, RAG2, RALB, RAPGEF4, RASA2, RASGRF2, RBBP9, RBFA, RBM46, RBMX2, RCBTB2, RCL1, RECK, RERG, RFFL, RFK, RGPD2, RGS13, RGS3, RIN2, RIOK1, RIOX2, RIPPLY1, RMDN2, RMP64, RND1, RNF128, RNF135, RNF214, RNF34, RPF1, RPGR, RPGRIP1, RPH3A, RPS17, RPS6KA5, RRM1, RSBN1, RSL24D1, RSPH4A, RSPO2, RTP4, RTRAF, RUFY3, RUMY1, RUNX2, RUVBL1, RYR3, SAXO6, SBK1, SCD, SCML1, SCN3B, SCRG1, SDCBP, SDHAF3, SEC22A, SELL, SEMA3E, SEMA6C, SERP2, SERPINB3, SERPINH1, SERTM1, SFT2D2, SGIP1, SGK1, SGMS2, SGSM3, SH3RF3, SHC4, SHISAL2B, SIAE, SIGLEC15, SIRPB2, SKA1, SLC10A6, SLC10A7, SLC11A2, SLC12A8, SLC22A24, SLC25A21, SLC25A27, SLC25A31, SLC26A4, SLC27A2, SLC2A2, SLC35E3, SLC36A4, SLC37A2, SLC38A2, SLC39A12, SLC40A1, SLC6A5, SLC7A11, SLC9C1, SLC9D1, SLN, SMAD2, SMCHD1, SMIM2, SMIM3, SMS, SNAI2, SNRPE, SNX31, SOD3, SOX4, SOX9, SP5, SPAG16, SPAG17, SPATA6, SPTBN1, SSBP2, SSX2IP, ST3GAL6, STAMBPL1, STARD5, STK17A, STK38L, STXBP5, SUCLG1, SVIL, TAF1B, TAPT1, TARBP1, TARS1, TAS2R14, TBC1D31, TBC1D32, TBC1D7, TBX15, TCEAL8, TCF4, TDP2, TDRD1, TEKT1, TEKT3, TERF1, TES, TEX28, TFAP2A, TFAP2D, TFB1M, TFPI2, TG, TGFBI, TGIF1, TGM3, THBS2, THOC3, THOC5, TICRR, TIMM21, TINAG, TLE1, TLN2, TM4SF18, TM4SF20, TMBIM6, TMEM131, TMEM178A, TMEM212, TMEM215, TMEM217, TMEM218, TMEM247, TMEM252, TMEM52B, TMEM60, TMEM62, TMEM8B, TMEM97, TMOD1, TMOD2, TMPRSS11A, TMPRSS11B, TMPRSS13, TNFAIP6, TNFRSF11B, TNFSF11, TNFSF18, TNRC6B, TPGS2, TRAF3IP3, TRAM2, TRAPPC10, TRDMT1, TREM1, TRIB2, TRIM16, TRIM45, TRIP4, TRIQK, TRMO, TSPAN6, TSPAN9, TTLL4, TXLNA, TXLNB, TXNDC2, TXNDC8, TXNL4A, UBR1, UBR5, UFM1, UGT1A1, USP25, VEGFC, VPS8, VTI1B, VWA8, WDFY2, WDFY3, WDPCP, WDR12, WDR26, WDR41, WFDC10A, WNT2, WT1, XCL2, XPC, YLPM1, ZBED11, ZBED3, ZBTB8A, ZC2HC1A, ZC3H13, ZC3H6, ZCWPW2, ZDHHC20, ZDHHC21, ZEB1, ZFAND6, ZNF112, ZNF148, ZNF155, ZNF175, ZNF18, ZNF197, ZNF221, ZNF226, ZNF227, ZNF230, ZNF235, ZNF28, ZNF302, ZNF304, ZNF350, ZNF397, ZNF404, ZNF430, ZNF440, ZNF493, ZNF502, ZNF507, ZNF512, ZNF529, ZNF532, ZNF559-ZNF177, ZNF577, ZNF609, ZNF613, ZNF624, ZNF652, ZNF677, ZNF691, ZNF730, ZNF736, ZNF75D, ZNF80, ZNF81, ZNF845, ZNG1E, ZNG1F, ZSCAN12, ZSCAN22, ZSWIM2

Column: 13073_2019_635_MOESM4_ESM.xlsx-Sheet1-Unnamed_1
Genes (12): ERG, ITGAV, KIRREL3, PCSK9, PIK3CB, PPP1R12B, RNF214, RYR3, SVIL, TARBP1, WDR12, ZNF609

Column: 13073_2019_635_MOESM4_ESM.xlsx-Sheet1-Unnamed_2
Genes (25): ADAR, AS3MT, BROX, CLDN12, DPYS, DUSP6, EPCIP, ERG, FAM234B, ITGAV, KCNJ15, KIRREL3, LAMB4, LMO2, PCSK9, PIK3CB, PPP1R12B, RNF214, RYR3, SLC10A7, SLC26A4, SVIL, TARBP1, WDR12, ZNF609

Column: 13073_2019_635_MOESM4_ESM.xlsx-Sheet1-Unnamed_3
Genes (10): ACTA2, ACTG2, CHCHD3, MYH11, MYOCD, RUNX2, SMAD2, TGFBI, WT1, ZEB1
